Paper: PMC10626721
Gene lists read by software from the paper's tables and supplementary files (Rummagene). Names were converted to human gene symbols, whatever the organism studied; row order is not kept.

Column: 40824_2023_457_MOESM3_ESM.xlsx-RQ-Unnamed_0
Caption: Supplementary Material 3
Genes (91): ABCB1, ABCC1, ABCC2, ABCC3, ABCC5, ABCC6, ABCG2, ACTB, AHR, AP1S1, APC, AR, ARNT, ATM, B2M, BAX, BCL2, BCL2L1, BLMH, BRCA1, BRCA2, CCND1, CDK2, CDK4, CDKN2A, CDKN2D, CLPTM1L, CYP1A1, CYP1A2, CYP2B6, CYP2C19, CYP2C8, CYP2C9, CYP2D6, CYP2E1, CYP3A4, CYP3A5, DHFR, EGFR, ELK1, EPHX1, ERBB2, ERBB3, ERBB4, ERCC3, ESR1, ESR2, FGF2, FOS, GAPDH, GSK3A, GSTP1, GUSB, HIF1A, HMBS, HPRT1, IGF1R, IPO8, MET, MSH2, MVP, MYC, NAT2, NFKB1, NFKB2, NFKBIB, NFKBIE, PGK1, PPARG, RARA, RARB, RARG, RB1, RELB, RPLP0, RXRA, RXRB, SOD1, SULT1E1, TBP, TFRC, TNFRSF11A, TOP1, TOP2A, TOP2B, TP53, TPMT, UBC, XPA, XPC, YWHAZ

Column: 40824_2023_457_MOESM2_ESM.xlsx-CC_analysis-nucleus
Caption: cell viability that was maintained up to 14 days of culture (Fig. 2A, Figure **S1**)  Supplementary Material 2
Genes (123): ACTR6, ALOX15B, APOE, ARHGAP22, ASPM, ATAD2, BHLHE41, BRCA1, CALB2, CASP8AP2, CCDC82, CCND1, CCNE2, CDK1, CDKN3, CEBPZ, CENPE, CENPK, CENPQ, CENPU, CLSPN, CWC22, DEPDC1, DLGAP5, DLX3, DUSP4, DYNLT3, ECT2, ELK3, ERGIC2, ESCO2, ETV1, ETV4, FAM111B, FBXO32, FGF1, FOXO1, GCHFR, HAT1, HMGA1, HMGA2, HMGN5, HOPX, HSP90AA1, HSPH1, IGF2BP3, IL16, IRAK2, ISG20, ITGA2, ITGB3BP, JPT2, JUP, KAT2B, KIF11, KIF14, KIF20B, LACC1, LPXN, MAGOHB, MASTL, MCM8, MDFI, MED21, NAMPT, NDC80, NEK2, NFE2L3, NR4A2, NSRP1, PBK, PDE4D, PDS5B, PHLDA1, PLA2G4A, PLK4, PNP, POLK, POLR2K, POU2F2, PSMC6, PTPN22, PUS7L, RANBP6, RASD1, RECQL, RESF1, RFC2, RGS17, RGS2, RGS3, RRM2, S100A4, SEPTIN7, SERTAD4, SMC2, SMC3, SMC4, SP7, SPC25, SPRY2, SRFBP1, SSX2IP, STC1, STK17B, SVIL, TAGLN3, TIMP3, TIPARP, TOP2A, TRIB2, TTK, TXNDC9, UACA, UBE2C, UBLCP1, UHRF2, VRK1, VRK2, WDHD1, WWTR1, XRCC4, ZNF267

Column: 40824_2023_457_MOESM2_ESM.xlsx-CC_analysis-cytosol
Caption: cell viability that was maintained up to 14 days of culture (Fig. 2A, Figure **S1**)  Supplementary Material 2
Genes (119): ALOX15B, ANLN, APOA1, ARHGAP18, ARHGAP22, ARHGEF3, BCL2A1, BUB1, BUB1B, CALB2, CCND1, CCNE2, CD44, CDK1, CDKN3, CENPE, CENPK, CENPQ, CENPU, CEP170, CIP2A, CKAP2, CKAP2L, CRLF1, CWC22, DLGAP5, DUSP23, DUSP6, ECT2, EDARADD, FBXO32, FGF1, FOXO1, GCHFR, GSTO1, HAUS6, HMGA1, HMMR, HSP90AA1, HSPH1, IGF2BP3, IL16, IRAK2, ITGB3BP, JPT2, JUP, KAT2B, KCNN4, KIF11, KIF14, KIF15, KIF20B, LPXN, MAGOHB, MCM8, MCTP2, MLLT11, MRPL50, MZT1, NAMPT, NDC80, NEK2, NT5E, NTN1, NTRK2, NUP107, PDE4D, PDE9A, PDPN, PDS5B, PHLDA1, PLA2G4A, PLK4, PNP, POLQ, POLR2K, PPFIBP1, PPL, PREX1, PSMC6, PTPN22, RASSF10, RGS2, RGS3, RNF128, RPS10-NUDT3, RRM2, RRM2B, SAMD9, SEPTIN7, SGO1, SGO2, SKA1, SLK, SMC2, SMC3, SMC4, SNX16, SPC25, SPRED1, SPRY1, SPRY2, SPRY4, SSTR2, STAMBPL1, STMN3, STX1A, SVIL, SYT7, TXNDC9, TYMP, UACA, UBE2C, VPS26A, VRK1, WLS, WWTR1, XRCC4, ZWILCH

Column: 40824_2023_457_MOESM2_ESM.xlsx-CC_analysis-cytoplasm
Caption: cell viability that was maintained up to 14 days of culture (Fig. 2A, Figure **S1**)  Supplementary Material 2
Genes (114): ACSL4, ACTR6, ANO1, APOD, APOE, ARHGAP18, ARHGEF3, ARL6, ASPM, BCL2A1, BGLAP, BRCA1, BUB1B, CASP8AP2, CCDC68, CCND1, CCNE2, CDK1, CDKN3, CEP126, CEP55, CETN3, CHI3L1, CIP2A, CKAP2, CMTM8, CYP26B1, DLGAP5, DUSP23, DUSP4, DUSP6, DYNLT3, ECT2, ERGIC2, ERMN, FBXO32, FGF1, FGF7, FOXO1, GAP43, GCHFR, GSTO1, HMMR, HOPX, HSP90AA1, HSPH1, IGF2BP3, IL16, IRAK2, ISG20, ITGB3BP, JPT2, JUP, KIF11, KIF13B, KIF15, KIF20B, KLHL4, KRR1, LPXN, LRRC8C, LRRCC1, MAP4K4, MASTL, MDFI, MTSS1, NAMPT, NDC80, NEK2, NKD2, NR4A2, NTN1, PHLDA1, PLA2G4A, PLAT, PLCH2, PLK4, PLXDC1, PNP, POU2F2, PPL, PSMC6, PTPN22, RANBP3L, RANBP6, RASD1, RECQL, RGS17, RGS2, RGS3, RNF128, S1PR1, SAMD9, SHCBP1, SLK, SMC2, SP7, SPRY1, SPRY4, SSX2IP, STC1, STMN3, SVIL, TNFSF11, TOP2A, TRIB2, TTK, TXNDC9, VRK1, VRK2, WDHD1, WWTR1, XRCC4, ZNF365

Column: 40824_2023_457_MOESM2_ESM.xlsx-CC_analysis-plasma_membrane
Caption: cell viability that was maintained up to 14 days of culture (Fig. 2A, Figure **S1**)  Supplementary Material 2
Genes (115): ACSL4, ADGRL4, ALOX15B, ANKH, ANO1, ANTXR1, APOA1, APOE, ARHGAP18, ARL6, ARL6IP5, ATP2B1, BMP2, BRCA1, CD44, CD82, CD9, CDCP1, CEP55, CIP2A, CMKLR1, COL13A1, COL17A1, COL26A1, CX3CL1, DCBLD2, DIRAS3, EDNRA, ENPP1, EREG, F2RL1, F2RL3, FLT1, FNDC4, GAP43, GNG11, GNG2, GPR68, GRAMD1C, GRIA3, HMMR, HSP90AA1, HTR7, ICOSLG, IL16, IRAK2, ISLR2, ITGA2, JPT2, JUP, KCNK3, KCNN4, KIF14, LPAR6, LPXN, LRRC8C, MALL, MEGF10, NCEH1, NEGR1, NKD2, NPTX1, NT5E, NTRK2, NTSR1, PALM2AKAP2, PDE4D, PDE9A, PDPN, PECAM1, PHACTR2, PLA2R1, PLAU, PLCH2, PLXDC1, PMEPA1, PPFIBP1, PPL, PREX1, RAB27B, RAMP1, RASD1, RGS17, RGS2, RGS3, S1PR1, SEMA6A, SHC4, SLC14A1, SLC16A6, SLC20A1, SLC29A1, SLC31A2, SLCO4A1, SPRED1, SPRY1, SPRY2, SSTR2, STEAP1, STK17B, STX1A, SVIL, SYT12, SYT7, SYTL5, TFPI, TM4SF1, TMEM100, TNFRSF18, TNFSF10, TNFSF11, UBE2C, VEPH1, WLS, WWTR1

Column: 40824_2023_457_MOESM2_ESM.xlsx-CC_analysis-nucleoplasm
Caption: cell viability that was maintained up to 14 days of culture (Fig. 2A, Figure **S1**)  Supplementary Material 2
Genes (86): ANLN, ANO1, ATAD2, ATP2B1, BDP1, BRCA1, BUB1, CASP8AP2, CCND1, CCNE2, CDK1, CENPE, CENPK, CENPQ, CENPU, CKS1B, CLSPN, CMTM8, CWC22, DNTTIP2, DUSP23, DUSP4, DUSP6, ECT2, ELK3, ESCO2, ESF1, ETV4, FBXO32, FGF1, FOXO1, GCHFR, GSTO1, HAT1, HMGA1, HMGA2, HMGN5, HSP90AA1, HSPH1, ISG20, ITGB3BP, KAT2B, KIF20B, KRR1, MAGOHB, MASTL, MCM8, MCTP2, MIS18BP1, MLLT11, NDC80, NEK2, NOC3L, NR4A2, NSRP1, NT5E, NTN1, PALM2AKAP2, PDE9A, PDS5B, PHLDA1, POLK, POLQ, POLR2K, POU2F2, PSMC6, RECQL, RFC2, RRM2B, S1PR1, SGO1, SGO2, SMC2, SMC3, SMC4, SPRED1, SPRY1, TOP2A, UACA, UBE2C, UBLCP1, UHRF2, VRK1, WDHD1, WWTR1, XRCC4

Column: 40824_2023_457_MOESM2_ESM.xlsx-CC_analysis-membrane
Caption: cell viability that was maintained up to 14 days of culture (Fig. 2A, Figure **S1**)  Supplementary Material 2
Genes (80): ABTB3, ACSL4, ADGRL4, ADTRP, ALOX15B, ANKH, APOE, ARL6, ARL6IP5, ATP2B1, BCAP29, BUB1, C1GALT1, C3orf80, CCND1, CD9, CDK1, CENPE, CEP55, CMKLR1, CMTM8, COL15A1, CX3CL1, ENPP1, ERGIC2, FER1L6, GNG2, HGF, HMMR, HSP90AA1, IBSP, ICOSLG, ITGB3BP, KIF11, KIF14, KIF15, KRR1, LAMC2, LPXN, LRRC8C, MALL, MCTP2, NCEH1, NDC80, NT5E, NUP107, PALM2AKAP2, PCSK1, PDE4D, PDPN, PMEPA1, PPL, PSMC6, PTGES, RECQL, RNF128, SEMA6A, SLC16A6, SLC20A1, SLC29A1, SMIM29, SPRY1, SPRY2, SPRY4, ST8SIA1, STAMBPL1, STEAP1, STX1A, SUSD4, SYT12, SYT7, TM4SF1, TMEM132B, TMEM158, TMEM169, TMEM200A, TMTC1, TMTC3, TNFSF11, TTK

Column: 40824_2023_457_MOESM2_ESM.xlsx-CC_analysis-extracellular_region
Caption: cell viability that was maintained up to 14 days of culture (Fig. 2A, Figure **S1**)  Supplementary Material 2
Genes (68): ANKH, APOA1, APOD, APOE, BGLAP, BMP2, C1QTNF2, CCL2, CD9, CDCP1, CHI3L1, CHI3L2, COL10A1, COL13A1, COL15A1, COL17A1, COL22A1, COL26A1, CRLF1, CX3CL1, CXCL6, CXCL8, DKK2, DRAXIN, EREG, ESM1, F2RL3, FGF1, FGF7, FNDC4, GPX3, HGF, HSP90AA1, HSPH1, IBSP, IGFBP5, IL16, JUP, LAMC2, LUM, MGP, MMP13, NEGR1, NOG, NPPC, NTN1, PLA2R1, PLAT, PLAU, PLXDC1, PNP, PRSS35, PTGDS, S100A4, SPP1, STC1, STX1A, SUSD4, TFPI, TFPI2, TIMP1, TIMP3, TNFAIP6, TNFRSF18, TNFSF10, TNFSF11, UACA, WNT9A

Column: 40824_2023_457_MOESM2_ESM.xlsx-CC_analysis-exctracellular_space
Caption: cell viability that was maintained up to 14 days of culture (Fig. 2A, Figure **S1**)  Supplementary Material 2
Genes (61): APOA1, APOD, APOE, BGLAP, BMP2, CCL2, CD9, CHI3L1, CHI3L2, CMTM8, COL10A1, COL13A1, COL15A1, COL17A1, COL22A1, CRLF1, CX3CL1, CXCL6, CXCL8, DKK2, ENPP1, EREG, ESF1, FGF1, FGF7, FLT1, FNDC4, GDF10, GPX3, HGF, IBSP, IGFBP5, IL16, LAMC2, LRRC17, LUM, MMP13, NAMPT, NOG, NPPC, PCSK1, PECAM1, PI15, PLAT, PLAU, PLXDC1, PRG4, PTGDS, S100A4, SEMA6A, SERPINI1, SPP1, STC1, TFPI, TFPI2, TIMP1, TIMP3, TNFAIP6, TNFSF10, TNFSF11, WNT9A

Column: 40824_2023_457_MOESM2_ESM.xlsx-CC_analysis-integral_component_of_plasma_membrane
Caption: cell viability that was maintained up to 14 days of culture (Fig. 2A, Figure **S1**)  Supplementary Material 2
Genes (40): ADGRL4, ANKH, ANO1, ATP2B1, CD44, CD82, CD9, CMKLR1, COL17A1, DCBLD2, EDNRA, ENPP1, EREG, F2RL1, F2RL3, FLT1, GPR68, HTR7, KCNK3, LPAR6, LRRC8C, NTRK2, NTSR1, PDPN, PECAM1, PLA2R1, RAMP1, SEMA6A, SLC14A1, SLC16A6, SLC20A1, SLC29A1, SLC31A2, SLCO4A1, SSTR2, STEAP1, TM4SF1, TNFRSF18, TNFSF10, TNFSF11

Column: 40824_2023_457_MOESM2_ESM.xlsx-CC_analysis-exctracellular_matrix
Caption: cell viability that was maintained up to 14 days of culture (Fig. 2A, Figure **S1**)  Supplementary Material 2
Genes (15): APOE, CHI3L1, COL10A1, COL13A1, COL15A1, COL17A1, COL22A1, FGF1, LRRC17, LUM, MGP, MMP13, TFPI2, TIMP1, TIMP3

Column: 40824_2023_457_MOESM2_ESM.xlsx-CC_analysis-plasma_membrane_1
Caption: cell viability that was maintained up to 14 days of culture (Fig. 2A, Figure **S1**)  Supplementary Material 2
Genes (157): ABCA7, ABCC1, ABCC5, ACE, ACTN1, ACVR2A, ACVRL1, ADAM12, ADAMTSL1, ADCY4, ADCY5, ADRA2C, AGER, ALPL, AMOTL2, ANXA8, APLP1, ASIC1, ATP10A, ATP7B, BCAM, C4A, C4B, CACNA1C, CACNA1H, CACNA2D2, CARD9, CCN2, CD74, CELSR1, CELSR2, CELSR3, CEMIP, CHRDL1, CLDN15, CNTNAP1, COL25A1, CRIM1, CXCR5, DAPK1, DCLK1, DYSF, EGF, ENPP2, EPHB3, FAT4, FGFR2, FLNA, FLNC, FLRT1, FN1, FRAS1, FZD2, FZD7, GABRE, GDF5, GDPD5, GFRA1, GLG1, GNB3, GPR135, GPR17, GPR173, GPRC5A, GRN, GSDMB, HAS3, HCN3, HS6ST1, HSPA2, HSPG2, ICAM1, IGF2R, INPP5J, INSR, INSRR, ITGA5, JPH2, KCND3, KCNH1, LAT, LGR4, LIMS2, LPAR2, LRIG3, LRP1, LRRC32, LSAMP, MCAM, MMP15, MUC1, NFASC, NID1, NID2, NPR3, NRG1, OGT, OSBPL7, PCDHGA2, PCDHGA5, PCDHGA7, PCDHGA9, PCDHGB1, PCDHGB4, PCDHGB5, PCDHGC5, PHKA2, PIK3C2B, PILRB, PIM1, PKD1, PLA2G6, PLIN4, PLPP3, PLXNA3, PLXNB1, PRSS12, PTCH2, PTK7, RAPGEFL1, RASSF2, RGS11, SCNN1D, SELPLG, SEMA3B, SEMA3F, SEMA4G, SEMA6B, SEMA6C, SHANK2, SLC1A4, SLC1A5, SLC1A7, SLC2A5, SLC7A14, SLC7A4, SPARC, SPINT2, SULF2, SUSD2, SUSD3, SYT8, SYTL2, TBC1D10C, TBC1D3B, TBC1D3L, TENM2, TENM3, TGFBI, TMEM130, TMEM131L, TNFRSF25, TRIB3, TRPV1, TSPAN18, VSIR, ZP3

Column: 40824_2023_457_MOESM2_ESM.xlsx-CC_analysis-membrane_1
Caption: cell viability that was maintained up to 14 days of culture (Fig. 2A, Figure **S1**)  Supplementary Material 2
Genes (101): ABCC1, ABCC5, ACE, ACVRL1, ADAM33, ADCY4, ADCY5, AGER, ALPL, AP1G2, ATP10A, ATP7B, C1QTNF3, CACNA1C, CACNA1H, CD74, CEACAM19, CELSR1, CELSR2, CELSR3, CLSTN1, CLSTN3, CLTCL1, CNTNAP1, COL25A1, CREB3L1, CRIM1, CYB5R2, DYSF, EIF4EBP3, EMC1, EPPK1, FADS3, FAT4, FGFR2, FILIP1L, FLNA, FZD2, FZD7, GANAB, GBGT1, GLG1, GLI2, GRN, HAS3, HSPA2, HSPG2, ICAM1, IGF2R, INSR, KCND3, LAMA2, LAMA4, LAT, LDLRAD2, LGALS3BP, LMOD1, LOXL2, LRP1, MAMDC4, MEGF8, NOMO1, NPIPB4, NRG1, OSBPL7, P3H1, PCDHGB4, PEAR1, PIK3C2B, PKD1, PLPP3, PRSS12, PTGFRN, PTK7, RAB32, RAPGEFL1, RIMS3, RNF150, RPL12, SCNN1D, SELENBP1, SELPLG, SLC1A4, SLC1A5, SLC2A5, SLC7A4, SPARC, SPINT2, SSC5D, SVEP1, SYTL2, TBC1D10C, TENM3, TM9SF4, TMEM131L, TMEM86B, TNC, TP53I11, TRPV1, VCAN, ZBED3

Column: 40824_2023_457_MOESM2_ESM.xlsx-CC_analysis-extracellular_region_1
Caption: cell viability that was maintained up to 14 days of culture (Fig. 2A, Figure **S1**)  Supplementary Material 2
Genes (110): ACE, ACTN1, ADAM12, ADAMTS10, ADAMTS13, ADAMTS17, ADAMTS2, ADAMTS7, ADAMTSL1, ADAMTSL4, ADM, ADM2, AGER, ALPL, BCAM, BMP1, C4A, C4B, CCDC80, CCN1, CCN2, CEMIP, CES4A, CHRDL1, CLSTN1, COL11A1, COL11A2, COL12A1, COL16A1, COL1A1, COL1A2, COL21A1, COL25A1, COL3A1, COL5A1, COL5A2, COL6A3, COL8A1, CPA4, CRIM1, CRISPLD2, ECM2, EGF, ENPP2, EPHB3, FBLN2, FBLN5, FBN1, FBN2, FGF18, FGFR2, FLNA, FN1, FNDC1, GDF5, GRN, HRNR, HSPG2, IFI30, IGFBPL1, IL18BP, INHA, KAZALD1, LAMA2, LAMA4, LAMB2, LCAT, LFNG, LGALS3BP, LGMN, LSAMP, LTBP2, LY6G5B, MASP1, MATN2, MCAM, MFAP4, MST1, NGF, NID1, NID2, NRG1, OLFML3, PADI2, PAMR1, PKDCC, PLA2G4B, PLBD2, PLXNB1, PRSS12, PSORS1C2, PXDN, QSOX1, SLIT3, SPARC, SPINT2, STK36, SVEP1, TGFBI, THBS1, THBS2, THBS3, TNC, TNFRSF25, TUFT1, VCAN, VTN, VWCE, WNT2, ZP3

Column: 40824_2023_457_MOESM2_ESM.xlsx-CC_analysis-exctracellular_space_1
Caption: cell viability that was maintained up to 14 days of culture (Fig. 2A, Figure **S1**)  Supplementary Material 2
Genes (93): ACE, ACTA2, ACTN1, ADAMTS13, ADAMTS15, ADM, ALPL, BMP1, C1QTNF3, C1RL, C4A, C4B, CCN2, CCN4, COL11A1, COL11A2, COL12A1, COL16A1, COL1A1, COL1A2, COL21A1, COL25A1, COL3A1, COL5A1, COL5A2, COL6A3, COL8A1, CPA4, CRISPLD2, EGF, ENPP2, FBLN5, FBN1, FBN2, FGF18, FLRT1, FN1, GBA1, GDF5, GRN, HSPG2, ICAM1, IGFBPL1, IL18BP, INHA, INHBE, KAZALD1, LCAT, LGALS3BP, LOXL2, LRIG3, LRRC32, LTBP2, LXN, MASP1, MCAM, MFAP4, MOXD1, MST1, MTCL1, MUC1, NGF, NID2, NRG1, OLFML3, PI16, PLA2G6, PODN, PXDN, QSOX1, SELENBP1, SEMA3B, SEMA3F, SEMA4G, SEMA6B, SEMA6C, SERPINB7, SERPINH1, SLIT3, SPARC, SSC5D, STAG3, SULF2, SUSD2, SVEP1, TGFBI, THBS1, TNC, VCAN, VTN, WNT2, ZBED3, ZP3

Column: 40824_2023_457_MOESM2_ESM.xlsx-CC_analysis-integral_component_of_membrane
Caption: cell viability that was maintained up to 14 days of culture (Fig. 2A, Figure **S1**)  Supplementary Material 2
Genes (141): ABCA7, ABCC1, ABCC5, ACE, ACVRL1, ADAM12, ADAM33, ADCY4, ADCY5, ADRA2C, AGER, APLP1, ASIC1, ATP10A, ATP7B, BCAM, CACNA1C, CACNA1H, CACNA2D2, CCDC80, CD248, CD74, CEACAM19, CELSR1, CELSR2, CELSR3, CLDN15, CLSTN1, CLSTN3, CNTNAP1, COL1A1, COL25A1, CREB3L1, CRIM1, CXCR5, CYB561A3, CYB5R2, DHRS3, DYSF, EGF, EMC1, ENPP2, EXTL1, FADS3, FAT4, FBN2, FGFR2, FLRT1, FRAS1, FZD2, FZD7, GALNT15, GANAB, GBGT1, GDPD3, GDPD5, GLG1, GOLGA8B, GPR135, GPR17, GPR173, GPRC5A, GSDMB, HAS3, HCN3, HS6ST1, ICAM1, IGF2R, INSR, IRAG1, ITGA5, JPH2, KCND3, LARGE1, LAT, LCAT, LDLRAD2, LGR4, LPAR2, LRIG3, LRP1, LRRC32, LSAMP, MAMDC4, MCAM, MEGF8, MEST, MID1, MOXD1, MUC1, NDST1, NFASC, NOMO1, NOMO3, NPIPA1, NPIPA6, NPIPB4, NPR3, NRG1, PCDHGB1, PCDHGC5, PEAR1, PIGZ, PKD1, PLA2G6, PLPP3, PNPLA7, PPP1R12B, PTCH2, PTGFRN, RNF112, RNF150, SCNN1D, SELPLG, SEMA6B, SHANK2, SLC1A4, SLC1A5, SLC1A7, SLC25A35, SLC2A5, SLC7A14, SLC7A4, SPINT2, SREBF1, SUSD2, SUSD3, SYBU, SYT15B, SYT8, TENM3, TM9SF4, TMEM130, TMEM131L, TMEM86B, TNFRSF25, TP53I11, TRPV1, TSPAN18, VSIR, ZP3

Column: 40824_2023_457_MOESM2_ESM.xlsx-CC_analysis-exctracellular_matrix_1
Caption: cell viability that was maintained up to 14 days of culture (Fig. 2A, Figure **S1**)  Supplementary Material 2
Genes (42): ADAMTS10, ADAMTS13, ADAMTS15, ADAMTS17, ADAMTS2, ADAMTS7, ALPL, CCN1, CCN2, CCN4, CD248, COL11A1, COL11A2, COL16A1, COL1A1, COL1A2, COL3A1, COL5A1, COL5A2, COL6A3, COL8A1, CRISPLD2, ECM2, FBLN2, FBLN5, FBN1, FBN2, FLRT1, FN1, GLG1, LRIG3, LRRC32, LTBP2, MATN2, MMP15, PXDN, SPON2, SSC5D, TGFBI, THBS1, VCAN, ZP3

Column: 40824_2023_457_MOESM2_ESM.xlsx-CC_analysis-integral_component_of_plasma_membrane_1
Caption: cell viability that was maintained up to 14 days of culture (Fig. 2A, Figure **S1**)  Supplementary Material 2
Genes (71): ABCC1, ABCC5, ACVR2A, ACVRL1, ADCY4, ADCY5, ADRA2C, AGER, ASIC1, ATP10A, ATP7B, BCAM, CACNA1C, CACNA1H, CNTNAP1, COL25A1, CXCR5, DCLK1, EPHB3, FGFR2, FLRT1, GABRE, GPR17, GPRC5A, HAS3, HCN3, HS6ST1, ICAM1, IGF2R, INSR, INSRR, KCNH1, LGR4, LPAR2, LRP1, LRRC32, MMP15, MUC1, NFASC, NPR3, NRG1, PCDHGA2, PCDHGA5, PCDHGA7, PCDHGA9, PCDHGB1, PCDHGB4, PCDHGB5, PCDHGC5, PILRB, PKD1, PLPP3, PLXNA3, PLXNB1, PTK7, SCNN1D, SELPLG, SEMA3B, SEMA3F, SEMA4G, SEMA6B, SEMA6C, SLC1A4, SLC1A5, SLC2A5, TENM2, TENM3, TMEM130, TNFRSF25, TRPV1, TSPAN18

Column: 40824_2023_457_MOESM1_ESM.xlsx-fold_change_-2_with_FDR_0_05-Gene_name
Caption: Supplementary Material 1
Genes (826): ABCA7, ABCC1, ABCC5, ABHD4, ABLIM1, ABTB3, ACCS, ACE, ACSL4, ACSS1, ACTA2, ACTN1, ACTR6, ACVR2A, ACVRL1, ADAM12, ADAM33, ADAMTS10, ADAMTS13, ADAMTS15, ADAMTS17, ADAMTS2, ADAMTS7, ADAMTSL1, ADAMTSL4, ADCY4, ADCY5, ADGRL4, ADM, ADM2, ADORA2A, ADRA2C, ADTRP, AFF3, AGAP4, AGAP5, AGAP6, AGER, ALDH1B1, ALDH2, ALDH4A1, ALOX15B, ALPK2, ALPL, ALS2CL, AMOTL2, AMT, ANKH, ANKRD29, ANKRD33B, ANLN, ANO1, ANTXR1, ANXA8, AP1G2, APLP1, APOA1, APOD, APOE, ARHGAP18, ARHGAP22, ARHGEF3, ARL6, ARL6IP5, ARPC4-TTLL3, ASB16, ASIC1, ASPM, ASS1, ATAD2, ATP10A, ATP2B1, ATP7B, B4GALNT3, B4GALT6, BCAM, BCAP29, BCL2A1, BDP1, BGLAP, BHLHE41, BMP1, BMP2, BRCA1, BUB1, BUB1B, C1GALT1, C1GALT1C1, C1QTNF2, C1QTNF3, C1RL, C1orf198, C3orf80, C4A, C4B, C6orf132, CACNA1C, CACNA1H, CACNA2D2, CALB2, CALML6, CAMK2N1, CAND2, CARD9, CASP8AP2, CBS, CCDC154, CCDC68, CCDC80, CCDC82, CCL2, CCN1, CCN2, CCN4, CCND1, CCNE2, CCNL2, CD248, CD44, CD74, CD82, CD9, CDCP1, CDK1, CDKN3, CDRT4, CEACAM19, CEBPZ, CELSR1, CELSR2, CELSR3, CEMIP, CENPE, CENPK, CENPQ, CENPU, CEP126, CEP170, CEP250, CEP55, CES4A, CETN3, CFAP44, CHAC1, CHI3L1, CHI3L2, CHRDL1, CIP2A, CITED2, CKAP2, CKAP2L, CKS1B, CKS2, CLDN15, CLSPN, CLSTN1, CLSTN3, CLTCL1, CMKLR1, CMTM8, CNIH3, CNTNAP1, COL10A1, COL11A1, COL11A2, COL12A1, COL13A1, COL15A1, COL16A1, COL17A1, COL1A1, COL1A2, COL21A1, COL22A1, COL25A1, COL26A1, COL3A1, COL5A1, COL5A2, COL6A3, COL8A1, CORO6, CPA4, CREB3L1, CREBBP, CRIM1, CRISPLD2, CRLF1, CSAD, CSGALNACT1, CTH, CWC22, CX3CL1, CXCL6, CXCL8, CXCR5, CYB561A3, CYB5R2, CYP26B1, DAAM2, DACT1, DAPK1, DCBLD2, DCLK1, DCLK2, DDIT3, DDIT4L, DEPDC1, DERL3, DES, DHRS3, DIRAS3, DKK2, DLGAP5, DLX3, DND1, DNHD1, DNTTIP2, DRAXIN, DUSP2, DUSP23, DUSP4, DUSP6, DYNLT3, DYSF, ECHDC2, ECM2, ECT2, EDARADD, EDNRA, EGF, EIF4EBP3, EIF5AL1, ELK3, EMC1, EME2, ENC1, ENPP1, ENPP2, EPHB3, EPPK1, EREG, ERGIC2, ERICH5, ERMN, ERV3-1, ESCO2, ESF1, ESM1, ETV1, ETV4, ETV7, EXTL1, F2RL1, F2RL3, FADS3, FAHD2B, FAM107B, FAM110B, FAM111B, FAT4, FBLN2, FBLN5, FBN1, FBN2, FBXL22, FBXO32, FER1L6, FGF1, FGF18, FGF7, FGFR2, FILIP1L, FLG, FLNA, FLNC, FLRT1, FLT1, FN1, FNDC1, FNDC4, FOSL2, FOXO1, FRAS1, FZD2, FZD7, GABRE, GALNT15, GALNT17, GALNT9, GANAB, GAP43, GBA1, GBGT1, GCHFR, GDF10, GDF5, GDPD3, GDPD5, GFRA1, GLG1, GLI2, GLI4, GLIS1, GNB3, GNG11, GNG2, GOLGA6L9, GOLGA8A, GOLGA8B, GOLGA8O, GPAT3, GPR135, GPR17, GPR173, GPR68, GPRC5A, GPT2, GPX3, GRAMD1C, GRIA3, GRN, GSDMB, GSTO1, HAAO, HAS3, HAT1, HAUS6, HCN3, HGF, HMCN1, HMGA1, HMGA2, HMGN5, HMMR, HOPX, HR, HRNR, HS3ST1, HS6ST1, HSD17B6, HSF4, HSP90AA1, HSPA2, HSPG2, HSPH1, HTR7, IBSP, ICAM1, ICOSLG, IFI30, IGF2BP3, IGF2R, IGFBP5, IGFBPL1, IL16, IL18BP, INHA, INHBE, INPP5J, INSR, INSRR, IQCN, IRAG1, IRAK2, ISG20, ISLR2, ITGA2, ITGA5, ITGB3BP, JMJD7-PLA2G4B, JPH2, JUP, KAT2B, KAZALD1, KCND3, KCNH1, KCNK3, KCNN4, KIF11, KIF13B, KIF14, KIF15, KIF20B, KIF26B, KLF15, KLHDC7B, KLHL29, KLHL4, KRR1, KRT16, KRT23, KRT8, KRTAP1-5, LACC1, LAMA2, LAMA4, LAMB2, LAMC2, LARGE1, LAT, LCAT, LCNL1, LDB3, LDLRAD2, LENG8, LFNG, LGALS3BP, LGMN, LGR4, LIMS2, LMCD1, LMOD1, LOXL2, LPAR2, LPAR6, LPXN, LRIG3, LRP1, LRRC17, LRRC32, LRRC8C, LRRCC1, LSAMP, LTBP2, LUM, LURAP1L, LXN, LY6G5B, MAGOHB, MALL, MAMDC4, MANEA, MAP3K7CL, MAP4K4, MAP6, MASP1, MASTL, MATN2, MATR3, MCAM, MCM8, MCTP2, MDFI, MED21, MEGF10, MEGF8, MEST, MFAP4, MGARP, MGP, MID1, MIS18BP1, MIX23, MKX, MLLT11, MLPH, MMP13, MMP15, MN1, MOXD1, MRPL50, MST1, MTCL1, MTSS1, MUC1, MYEOV, MYH3, MYO15B, MYO7B, MZF1, MZT1, NABP1, NAMPT, NCEH1, NDC80, NDST1, NDUFA5, NEGR1, NEIL1, NEK2, NEMP1, NETO2, NFASC, NFE2L3, NFKBIZ, NGF, NID1, NID2, NKD2, NOC3L, NOG, NOMO1, NOMO2, NOMO3, NPAS2, NPAS4, NPIPA1, NPIPB3, NPIPB4, NPPC, NPR3, NPTX1, NR4A2, NREP, NRG1, NSRP1, NT5E, NTN1, NTRK2, NTSR1, NUAK2, NUP107, NUTM2D, NXN, OGT, OLFML3, OPLAH, OSBPL7, OSGIN1, P3H1, PABPC1L, PADI2, PALM2AKAP2, PAMR1, PBK, PCDHGA2, PCDHGA5, PCDHGA7, PCDHGA9, PCDHGB1, PCDHGB4, PCDHGB5, PCDHGC5, PCK2, PCSK1, PDE4D, PDE5A, PDE9A, PDK3, PDPN, PDS5B, PDZRN3, PEAR1, PECAM1, PGGHG, PHACTR2, PHGDH, PHKA2, PHLDA1, PI15, PI16, PIGZ, PIK3C2B, PILRB, PIM1, PITX2, PKD1, PKDCC, PLA2G4A, PLA2G4B, PLA2G6, PLA2R1, PLAT, PLAU, PLBD2, PLCH2, PLIN4, PLK4, PLPP3, PLXDC1, PLXNA3, PLXNB1, PMEPA1, PNMA8A, PNP, PNPLA7, POC1B-GALNT4, PODN, POLK, POLN, POLQ, POLR2K, POU2F2, PPFIBP1, PPL, PPP1R12B, PRAG1, PREX1, PRG4, PRSS12, PRSS35, PSMC6, PSORS1C2, PTCH2, PTGDS, PTGES, PTGFRN, PTK7, PTPN22, PUS7L, PXDN, QSOX1, RAB27B, RAB32, RAMP1, RANBP3L, RANBP6, RAPGEFL1, RARB, RASD1, RASSF10, RASSF2, RASSF4, RAVER2, RBM24, RBP1, REC8, RECQL, RESF1, RFC2, RGN, RGS11, RGS17, RGS2, RGS3, RIMS3, RNF112, RNF128, RNF150, RNF207, RNF224, RPL12, RPL3, RPS10-NUDT3, RPS6KA2, RRM2, RRM2B, RSKR, RSRP1, S100A2, S100A4, S1PR1, SAMD3, SAMD9, SARM1, SBSN, SCNN1D, SEC11C, SELENBP1, SELPLG, SEMA3B, SEMA3F, SEMA4G, SEMA6A, SEMA6B, SEMA6C, SEPTIN7, SERPINB7, SERPINH1, SERPINI1, SERTAD4, SGO1, SGO2, SGSH, SHANK2, SHC4, SHCBP1, SHROOM3, SKA1, SLC14A1, SLC16A6, SLC1A4, SLC1A5, SLC1A7, SLC20A1, SLC25A35, SLC29A1, SLC2A5, SLC31A2, SLC7A14, SLC7A4, SLCO4A1, SLFNL1, SLIT3, SLK, SLX1B, SMC2, SMC3, SMC4, SMIM29, SNX16, SOX13, SP7, SPARC, SPC25, SPEG, SPINT2, SPON2, SPP1, SPRED1, SPRY1, SPRY2, SPRY4, SREBF1, SRFBP1, SRRM3, SSC5D, SSTR2, SSX2IP, ST8SIA1, ST8SIA5, STAG3, STAMBPL1, STC1, STEAP1, STK17B, STK36, STMN3, STX1A, SULF2, SULT1A3, SUSD2, SUSD3, SUSD4, SVEP1, SVIL, SYBU, SYNJ2BP-COX16, SYNM, SYNPO2, SYT12, SYT7, SYT8, SYTL2, SYTL5, TAGLN3, TBC1D10C, TBC1D3B, TBC1D3L, TENM2, TENM3, TENT5B, TEX22, TFPI, TFPI2, TGFBI, THBS1, THBS2, THBS3, THSD4, TIMP1, TIMP3, TIPARP, TM4SF1, TM6SF2, TM9SF4, TMEM100, TMEM130, TMEM131L, TMEM132B, TMEM158, TMEM169, TMEM200A, TMEM86B, TMTC1, TMTC3, TNC, TNFAIP6, TNFRSF18, TNFRSF25, TNFSF10, TNFSF11, TOP2A, TP53I11, TPD52L1, TRAF5, TRANK1, TRIB2, TRIB3, TRIM66, TRIM73, TRPV1, TSGA10IP, TSPAN18, TSPOAP1, TTK, TTLL3, TUFT1, TXNDC9, TYMP, UACA, UBA7, UBAP1L, UBE2C, UBLCP1, UHRF2, VAT1L, VCAN, VEPH1, VGLL3, VPS26A, VRK1, VRK2, VSIR, VTN, VWCE, WDHD1, WDR27, WDR97, WLS, WNT2, WNT9A, WSB1, WWC1, WWTR1, XRCC4, ZBED3, ZFHX2, ZNF117, ZNF267, ZNF365, ZNF469, ZP3, ZSWIM4, ZWILCH
